Paper: PMC8006465 (part 1 of 2)
Source: Rummagene, which extracts columns of genes from supplementary tables. Genes are given as human symbols even where the study used another organism, and not in the table's order.

Column: Table_3.XLSX-Temporal_Age_sign-UCSC_REFGENE_NAME
Caption: aDMPs in FC, TC, ERC, and CRB, respectively (Figures 1E–H, Supplementary Figure 3E, and **Supplementary File 3**)  Significant aDMPs in the four brain regions. The tables report the lists of aDMPs for each brain region (FC, TC, ERC, and CRB). Probes resulting from the analysis of cross-region and region-specific sDMPs are indicated by a cross, together with the probes that are in common with sDMPs or AD-DMPs found in the same region  Click here for additional data file
Genes (2436): A1BG A2M AARD AARS2 ABCA4 ABCB1 ABCC2 ABHD10 ABHD15 ABHD6 ABHD8 ABLIM3 ABTB2 ABTB3 ACADL ACAP1 ACAP3 ACOX2 ACSBG2 ACSF2 ACSL1 ACSS3 ACTA1 ACTN2 ACTRT2 ACVRL1 ACY3 ADAM11 ADAM19 ADAMTS10 ADAMTS15 ADAMTS17 ADAMTS19 ADAMTS20 ADAMTS3 ADAMTSL5 ADAP1 ADARB2 ADCY2 ADCY4 ADCY9 ADGB ADGRA1 ADGRB1 ADGRD2 ADGRF4 ADGRL3 ADGRL4 ADI1 ADIPOR2 ADIRF ADM ADRA1D ADRA2B ADRA2C ADRB1 ADRB3 AFF4 AFG3L2 AGBL1 AGBL4 AGPAT4 AGRN AHDC1 AHRR AIF1L AIRE AJUBA AKAP3 AKAP6 AKAP8 AKAP8L AKR1B10 AKR1C8 ALDH1A3 ALDH3B1 ALDH7A1 ALK ALOX12B ALOX5 ALOX5AP ALPK2 ALPK3 ALX1 ALX3 ALX4 AMFR AMN AMOTL1 ANAPC16 ANAPC2 ANGEL1 ANGPTL6 ANK1 ANKFN1 ANKRD11 ANKRD13B ANKRD33B ANKRD34B ANKRD34C ANKRD37 ANKRD39 ANKRD44 ANKRD6 ANKRD9 ANKS1A ANO4 ANO8 ANTXR2 ANXA2R AOPEP AP1S1 AP3B2 AP4M1 APBA1 APCDD1L APEH APOB AQP5 AQP6 ARAP2 ARHGAP10 ARHGAP22 ARHGAP23 ARHGAP24 ARHGAP29 ARHGAP31 ARHGAP44 ARHGAP45 ARHGEF10 ARHGEF10L ARHGEF12 ARHGEF17 ARHGEF26 ARHGEF28 ARID3A ARID5B ARL10 ARL4C ARMH4 ARNT2 ARPC1B ARPP21 ARVCF ASB18 ASB2 ASCC2 ASCL2 ASGR1 ASPG ASPNAT ASPSCR1 ATCAY ATG16L2 ATG9B ATIC ATOH1 ATOH8 ATOSA ATP10A ATP4A ATP5PB ATP8A2 ATP8B1 ATP9A ATRNL1 AURKB AVP AVPI1 AVPR1A AZU1 B3GALT4 B3GNT2 B3GNT4 B3GNT6 B3GNT9 B4GALNT3 B4GALT3 B4GALT6 BAIAP2L2 BARHL2 BARX2 BATF3 BCAR3 BCL2L10 BCL6B BCL9L BEST2 BGLAP BHLHA9 BICDL1 BICDL2 BIK BIRC6 BLK BLOC1S4 BMP2 BMP7 BMP8A BMP8B BMPR1A BNC1 BNC2 BNIP3 BOK BOLA1 BORCS5 BORCS6 BRF1 BRINP2 BRK1 BSN BSX BTBD17 BTBD18 BTG1 C10orf88 C11orf91 C14orf39 C18orf32 C1QTNF4 C1orf115 C2CD2 C2CD5 C2orf68 C3 C3orf52 C3orf62 C3orf70 C5orf52 C6orf141 C7orf57 C9orf40 CA13 CA3 CA4 CA8 CA9 CABCOCO1 CABLES2 CABP7 CACNA1B CACNA1E CACNA2D1 CACNA2D3 CACNA2D4 CACNB1 CACNB3 CACNG2 CALB1 CALHM1 CALHM6 CAMKV CAMTA1 CAPN1 CARD14 CARMIL2 CARTPT CASKIN1 CASZ1 CATSPER4 CATSPERZ CAV1 CAVIN2 CAVIN3 CBLN1 CBR4 CBS CBX4 CBY3 CCBE1 CCDC102A CCDC106 CCDC12 CCDC126 CCDC172 CCDC25 CCDC3 CCDC33 CCDC40 CCDC47 CCDC57 CCDC61 CCDC63 CCDC68 CCDC71 CCDC8 CCDC85C CCDC88B CCDC88C CCK CCL28 CCND1 CCND2 CCNF CCNI2 CCNO CCR10 CCT4 CD302 CD48 CD6 CD70 CD72 CD81 CD8A CDC42EP1 CDC42EP3 CDC42EP4 CDH1 CDH15 CDH2 CDH22 CDH23 CDH3 CDH4 CDH5 CDH9 CDHR1 CDHR2 CDR2L CDX1 CDX2 CDYL CEBPB CEBPD CEL CELF3 CELF5 CELF6 CELSR3 CENPB CENPH CENPV CEP15 CEP295 CEP41 CERS6 CES4A CETP CFAP100 CFAP20 CFAP299 CFAP300 CFAP43 CFAP45 CFAP65 CFAP73 CFAP90 CFAP92 CFB CFTR CGAS CHADL CHAF1B CHCT1 CHD5 CHIC2 CHMP4C CHODL CHRD CHRNB1 CHRNB4 CHST11 CHST12 CHST14 CHST9 CHSY1 CIART CILP2 CIMIP2C CIPC CKB CLASRP CLCN1 CLCNKB CLDN11 CLDN15 CLDN6 CLDN9 CLEC14A CLEC2L CLEC4G CLIC1 CLIC6 CLIP4 CLK4 CLN8 CLRN2 CLSTN2 CLVS2 CLYBL CMYA5 CNIH3 CNNM4 CNPY1 CNTN2 CNTN4 CNTNAP1 CNTNAP2 CNTNAP5 COL14A1 COL1A2 COL23A1 COL24A1 COL4A2 COL5A3 COL6A1 COL9A2 COL9A3 COMMD1 COMP COPS6 CORO2A CORO6 COX19 CPA2 CPEB1 CPEB4 CPLX2 CPLX3 CPNE4 CPNE9 CPQ CPXM2 CR1L CRABP1 CRACDL CRAMP1 CRB2 CRBN CRCT1 CRH CRHBP CRHR2 CRIM1 CRIP2 CRISPLD2 CRTAM CRYBB1 CRYBG2 CRYGB CRYL1 CSF2 CSMD1 CSNK1G1 CSNK1G2 CSPG5 CSRNP1 CSRNP2 CSRP2 CST6 CTC1 CTDSP2 CTHRC1 CTNND2 CTPS1 CTTNBP2 CTTNBP2NL CTU1 CTXN2 CUL9 CUX2 CXCL14 CXXC5 CYB5R1 CYFIP1 CYP1A1 CYP1B1 CYP26B1 CYP27B1 CYP2S1 CYP4F22 CYP7B1 CYTH3 D2HGDH DAAM1 DAB1 DAB2IP DACT3 DAP DAW1 DBP DBX1 DBX2 DCC DCLK1 DDAH2 DDIT4L DEF6 DENND1C DENND2C DENND2D DES DGAT2 DGKE DHH DHX9 DIAPH3 DIO3 DIP2C DIRAS3 DIXDC1 DKK1 DLEU7 DLGAP2 DLK1 DLL1 DLX2 DLX4 DMC1 DMRT1 DMRT3 DMRTA2 DNAAF3 DNAH10 DNAH9 DNAJC11 DNAJC6 DNALI1 DNASE1L2 DOC2A DOC2B DOCK10 DOCK3 DOCK6 DOK2 DPF3 DPH1 DPP4 DPP6 DPYS DRAXIN DRC9 DRD1 DRD4 DRD5 DSCAML1 DSCC1 DSG2 DTX1 DUOX2 DUS1L DUSP1 DUSP22 DUSP29 DVL3 DYNAP DYNC1H1 DYNC2I1 E2F3 E2F7 E4F1 EAF1 EBF1 EBF2 EBF3 EBF4 ECEL1 ECHDC2 ECI1 EDEM1 EEF1A2 EEF1AKMT2 EFCAB13 EFCC1 EFEMP2 EFHD2 EFNA5 EFNB2 EGFL8 EGFLAM EGLN1 EGR2 EGR4 EHD2 EHF EIF3M EIF4EBP1 EIF5A2 ELAPOR1 ELAVL4 ELL ELL3 ELOA ELOVL2 ELOVL5 ELP6 EMILIN2 EMILIN3 EML2 EMP2 EMX1 EN1 EN2 ENDOD1 ENOX1 ENTPD3 ENTPD7 ENTREP2 EOMES EP400 EPCAM EPHA1 EPHA2 EPHB1 EPPK1 EPS15 ERCC6 ERI3 ERICH1 ERICH3 ERICH6B ERN2 ESAM ESCO1 ESPN ESPNL ESR2 ESRP2 ESYT3 ETF1 ETS1 EVA1C EVC EVI5 EVX1 EVX2 EXOC2 EXOC3L1 EXOC3L4 EXOSC2 EXT1 EXTL3 F12 F13A1 F3 FA2H FAAH FAAP20 FABP5 FADS6 FAF1 FAF2 FAM120B FAM131A FAM162B FAM163A FAM167A FAM167B FAM171A2 FAM174C FAM184B FAM20B FAM228A FAM241B FAM24B FAM3D FAM43A FAM43B FAM53A FAM78B FAR2 FARP1 FAT1 FAT3 FAT4 FAXC FBLIM1 FBLL1 FBLN5 FBN2 FBRSL1 FBXL14 FBXL16 FBXL17 FBXL18 FBXL4 FBXL7 FBXL8 FBXO17 FBXO2 FBXO41 FBXW4 FCHSD1 FCHSD2 FEM1C FEZ1 FGD6 FGF10 FGF12 FGF17 FGF18 FGF2 FGF23 FGF3 FGF6 FIGLA FIS1 FJX1 FKBP4 FKBP5 FLII FLRT2 FLT3LG FLVCR2 FMN2 FMNL1 FMNL2 FNDC1 FOSL1 FOSL2 FOXA1 FOXA2 FOXB1 FOXC1 FOXC2 FOXD3 FOXE1 FOXE3 FOXF1 FOXF2 FOXG1 FOXI2 FOXI3 FOXK1 FOXK2 FOXL1 FOXN4 FOXO1 FOXP1 FREM3 FRMD5 FRMD8 FRMPD1 FRZB FSCN3 FSTL1 FSTL3 FSTL4 FTL FUCA1 FUCA2 FUT4 FYN FZD1 FZD10 FZD2 FZD5 FZD9 GABBR2 GABRA4 GABRG1 GABRG3 GAK GALM GALNT10 GALNT11 GALNT14 GALNT15 GALNT18 GALNT2 GALNT7 GALNT9 GALR2 GALR3 GAREM2 GAS2L3 GATA2 GATA4 GATA5 GATA6 GBGT1 GBX2 GCC1 GCM2 GDF11 GDF15 GDF2 GDF6 GDF7 GDNF GFER GFOD1 GGN GGT7 GJA1 GJA3 GJB2 GJB4 GJC2 GJD2 GJD3 GJD4 GLDN GLI3 GLIS1 GLIS3 GLO1 GLP1R GLS2 GLT1D1 GNA11 GNA12 GNA14 GNAI3 GNB4 GNG13 GNG7 GNPNAT1 GOLGA8B GOLT1A GORASP2 GP9 GPANK1 GPBP1L1 GPC1 GPC6 GPR135 GPR149 GPR150 GPR153 GPR157 GPR158 GPR176 GPR25 GPR37 GPR37L1 GPR6 GPR62 GPR68 GPR78 GPR88 GPRC5A GPS2 GRAMD1B GRAMD2A GRB10 GREM1 GRHL2 GRID2IP GRIN2C GRM3 GRM8 GRPEL2 GRXCR1 GSC GSC2 GSTP1 GSX1 GTF2E2 GUCD1 GUCY2D H1-0 H1-1 H1-3 H1-5 H2BC12 H2BC15 H3C10 H3C11 H3C6 H6PD HACD1 HACD4 HAND1 HAND2 HAPLN2 HAPLN3 HAPSTR1 HAS1 HCK HCN1 HCN2 HCN4 HCRTR1 HDAC4 HEBP2 HECA HECTD4 HEG1 HELT HES1 HEYL HGSNAT HHATL HHIP HIPK4 HIRA HIVEP2 HK2 HLA-DMA HLA-DMB HLA-DPB1 HLA-DRA HLA-E HLCS HLF HLX HMG20B HMGB1 HMGN1 HMHB1 HMX2 HMX3 HOOK1 HORMAD2 HOXA10 HOXA13 HOXA2 HOXA3 HOXA4 HOXA5 HOXA6 HOXA7 HOXA9 HOXB1 HOXB13 HOXB3 HOXB6 HOXB7 HOXB8 HOXB9 HOXC10 HOXC11 HOXC12 HOXC13 HOXC4 HOXC8 HOXC9 HOXD1 HOXD10 HOXD11 HOXD12 HOXD13 HOXD3 HOXD4 HOXD8 HOXD9 HPCA HPDL HS3ST1 HS3ST2 HS3ST3A1 HS3ST3B1 HS6ST1 HSD17B8 HSPA12B HSPA2 HSPB1 HSPB6 HTR1A HTR1B HTR5A HTRA3 HTT HUS1 HYI ICAM1 ICAM5 ID4 IDUA IER2 IER3 IER5 IFFO2 IFNGR2 IFT140 IGF1R IGF2BP3 IGFBP4 IGFBP5 IGSF21 IGSF22 IGSF9B IKZF1 IL12B IL12RB2 IL17RA IL17REL IL18 IL20RA IL7 IMPACT INA ING5 INHBB INMT INPP5A INSM2 INSYN1 IQGAP2 IQSEC1 IRAK2 IRF2 IRF4 IRF6 IRF8 IRS2 IRX1 IRX3 IRX4 IRX5 ISL1 ISL2 ISM1 ISOC1 ITGA11 ITGA2B ITGA5 ITGA8 ITGAE ITGB5 ITPKB ITPR3 ITPRIP IZUMO1 JAK3 JAKMIP1 JAKMIP3 JAM2 JAM3 JARID2 JCAD JPH2 KANK1 KANK3 KAT7 KATNB1 KATNBL1 KATNIP KCNA3 KCNA4 KCNA6 KCNAB3 KCNC3 KCNE1 KCNG1 KCNH3 KCNJ3 KCNJ6 KCNJ8 KCNK12 KCNK13 KCNK3 KCNK9 KCNMB4 KCNN4 KCNQ1 KCNS1 KCNS2 KCNS3 KCNT1 KCTD18 KCTD2 KDM3B KDR KHDC1 KHSRP KIAA0319L KIAA0513 KIAA1217 KIAA1614 KIF12 KIF18B KIF19 KIF20B KIF21A KIF21B KIF26A KIF3C KIF5C KISS1 KL KLB KLF11 KLF13 KLF14 KLF16 KLF2 KLF3 KLF5 KLF7 KLHDC4 KLHL14 KLHL17 KLHL21 KLHL22 KLHL29 KLHL31 KLHL33 KLHL35 KLHL36 KLRG1 KLRG2 KMT2C KPTN KRR1 KRT1 KRT19 KRT7 KRT81 KRT85 KSR2 KY KYNU L3MBTL4 LAD1 LAG3 LAMA5 LAMC3 LAMP3 LARGE2 LARP1 LARS2 LAYN LBX1 LBX2 LCN15 LDAH LDLRAD3 LGALSL LGR5 LHFPL4 LHFPL6 LHX1 LHX2 LHX4 LHX5 LHX8 LHX9 LIF LILRA4 LIMD2 LIN28A LINGO3 LIPG LIPT2 LMAN2 LMCD1 LMF1 LMNB2 LMO1 LMO7 LMTK1 LMTK2 LMTK3 LMX1A LMX1B LOC728392 LOX LOXL1 LOXL2 LPAR3 LPCAT1 LPIN1 LPP LRATD1 LRATD2 LRBA LRFN1 LRIG1 LRIT1 LRMDA LRP1 LRP11 LRP5 LRRC1 LRRC10B LRRC4C LRRC71 LRRC73 LRRK1 LRRN4 LRRN4CL LSAMP LTBP2 LTN1 LTO1 LVRN LY6D LY6G5C LYPD6B LYPLA1 LZTFL1 LZTS2 M1AP MACF1 MACROD1 MACROD2 MACROH2A2 MAFA MAFB MAFK MAGI2 MAGOH MAJIN MAL2 MAML3 MAMSTR MAN2A1 MAN2A2 MAN2B1 MAP2K4 MAP3K11 MAP3K12 MAP7 MAP7D1 MAPK11 MAPK15 MAPK4 MARCKS MARCKSL1 MAS1L MAST1 MATK MATN3 MCAM MCC MCF2L2 MCM2 MCM6 MCOLN2 MCPH1 MCTP1 MDC1 MDFI MDGA1 ME1 MECOM MED21 MEDAG MEGF10 MEGF6 MEI1 MEIOC MELTF MEOX2 MEST MEX3A MEX3B MEX3C MEX3D MFAP4 MFHAS1 MFSD2B MGAT5B MGMT MIA3 MICA MICAL2 MICB MIDN MIEF1 MIEN1 MINAR1 MINDY3 MINDY4 MIS18BP1 MIXL1 MKX MLEC MLLT6 MLNR MMP15 MMP17 MMP2 MMP24 MMP9 MMRN2 MND1 MNDA MOCOS MOGAT1 MOGAT3 MOXD1 MPL MPO MR1 MRC2 MROH6 MRPL34 MRPS15 MRPS22 MRPS27 MRPS7 MRTFB MSC MSI2 MSL1 MST1R MSX1 MSX2 MT1G MT1H MTA3 MTARC1 MTCL2 MTCL3 MTHFD1L MTSS1 MTSS2 MTURN MUS81 MVB12A MVB12B MYBL2 MYBPHL MYD88 MYDGF MYEF2 MYG1 MYH15 MYH6 MYLK2 MYO10 MYO15B MYO16 MYO1G MYO1H MYO3A MYOD1 MYOM2 MYORG MYOZ1 MYPOP MYRIP MYT1L N4BP3 NAA15 NACAD NAGLU NAGS NAIF1 NAP1L4 NAV1 NAV2 NBEAL2 NCAM2 NCLN NCOA6 NDNF NDUFA10 NDUFAF6 NDUFB8 NDUFS6 NEFH NEFL NEMF NES NETO2 NEURL1 NEURL3 NEUROD1 NEUROD2 NEUROG2 NEUROG3 NFAM1 NFE2L3 NFIX NFRKB NGFR NHERF1 NHLRC1 NHSL1 NHSL3 NID1 NINJ1 NINJ2 NINL NIPAL1 NIPSNAP1 NIPSNAP3B NKAIN2 NKAIN3 NKAPL NKD1 NKD2 NKPD1 NKX1-2 NKX2-1 NKX2-2 NKX2-3 NKX2-4 NKX2-6 NKX3-1 NKX3-2 NKX6-1 NKX6-2 NLGN2 NLRP6 NMBR NME5 NME9 NMI NMRK2 NMU NODAL NOL10 NOL3 NOL4L NOLC1 NOS1 NOS3 NOSIP NOTCH3 NOTCH4 NPAS1 NPAS2 NPAS4 NPC1 NPEPL1 NPFFR1 NPHP4 NPHS1 NPM2 NPNT NPPB NPR1 NPR3 NPTX2 NR2E1 NR2F1 NR2F6 NR5A1 NRBP2 NRG1 NRIP3 NRL NRTN NRXN3 NSUN7 NT5C NT5DC3 NTF4 NTN1 NTN3 NTN4 NTNG2 NTSR2 NUB1 NUDC NUMA1 NUMBL NUP214 NUP42 NUS1 NXN NXPH1 NXPH2 OAF OCA2 OCLN ODAD1 OGFRL1 OLFM2 OLFML2A OLFML3 OLIG3 ONECUT1 ONECUT2 ONECUT3 OPCML OR2B6 ORAI3 OSBP OSBPL10 OSBPL1A OSR1 OTOF OTP OTUD1 OTUD7A OTULINL OTX1 OTX2 OVOL2 OXTR P2RX1 P3H4 P4HA3 PABPC4L PACSIN1 PAG1 PAK2 PALD1 PANK1 PANK4 PAPLN PAQR5 PAQR8 PAQR9 PARD3 PARP14 PARVA PASK PAWR PAX1 PAX5 PAX6 PAX9 PBX1 PBX4 PCDH17 PCDH7 PCDHB14 PCDHB15 PCDHB5 PCGF1 PCNT PCP4L1 PCSK1 PCYOX1 PDE12 PDE1C PDE4C PDE4DIP PDE7B PDGFRA PDGFRB PDSS1 PDX1 PDZD2 PDZD7 PDZRN3 PDZRN4 PEAK1 PEAR1 PENK PER3 PEX11G PEX6 PEX7 PFDN1 PFKP PFN3 PGGHG PGLYRP2 PHACTR1 PHAX PHF19 PHGDH PHLDA2 PHLDA3 PHLDB3 PHLPP1 PHOX2B PIEZO1 PIF1 PIGU PIGZ PIK3AP1 PIK3CD PIM3 PIMREG PIP4K2A PIPOX PITPNM2 PITX1 PITX3 PKDREJ PKN1 PKNOX2 PKP3 PLA2G3 PLBD1 PLCB2 PLCB3 PLCD1 PLCL2 PLD4 PLD5 PLEC PLEK2 PLEKHA6 PLEKHA7 PLEKHF1 PLEKHF2 PLEKHG1 PLEKHG3 PLIN5 PLLP PLPPR3 PLSCR3 PLVAP PLXDC2 PLXNA2 PLXND1 PNLIPRP1 PNMA8B PNPLA3 PNPLA5 PODN POLE4 POLL POLR1D POM121L2 POMGNT2 PON3 POR POU2F2 POU2F3 POU3F1 POU4F1 POU4F2 POU4F3 PPFIA3 PPFIBP2 PPM1E PPM1H PPM1J PPP1CC PPP1R10 PPP1R12C PPP1R14A PPP1R2 PPP1R35 PPP1R3B PPP1R3G PPP2R3A PPRC1 PRAC2 PRDM1 PRDM13 PRDM14 PRDM2 PRDM6 PRDM8 PREX1 PRICKLE1 PRKAB2 PRKCA PRKCZ PRKD1 PRKG2 PRLHR PRMT8 PRND PROC PROCA1 PROCR PROKR1 PROX1 PROX2 PRPH PRR12 PRR15L PRR16 PRR18 PRR29 PRR35 PRRC2A PRRT1 PRRT3 PRRT4 PRSS12 PRSS16 PRSS27 PRTG PSD2 PSD3 PSKH2 PSMB10 PSTPIP1 PTDSS2 PTF1A PTGDR2 PTGDS PTGER4 PTH2 PTK6 PTP4A1 PTPN23 PTPRE PTPRG PTPRN PTPRR PURA PYGO1 PYY QNG1 QPCT QRFPR RAB11FIP4 RAB25 RAB2A RAB32 RAB38 RAB40B RAB42 RAB4A RAD52 RAD54L2 RAI1 RALA RALB RALBP1 RALGAPA2 RALGDS RANBP17 RANBP2 RAPGEF4 RAPGEF5 RARA RASA3 RASAL1 RASD1 RASEF RASGEF1A RASGEF1C RASL10B RASSF10 RAX RB1 RBBP8NL RBFOX3 RBM12B RBM20 RBM33 RBM4B RBP4 RBPJL RBPMS2 RCL1 RCN3 RCSD1 RCVRN RERG RESF1 RESP18 RFX4 RFX6 RFX8 RGCC RGMA RGS10 RGS17 RGS2 RGS20 RGS22 RGS7 RGS9BP RHBDF1 RHBDL1 RHEB RHOD RHOF RHOG RHOJ RHPN2 RIMS3 RIN2 RIN3 RIPK4 RIPOR3 RIPPLY3 RMDN2 RNASE7 RNF112 RNF126 RNF144A RNF150 RNF157 RNF19A RNF207 RNF220 RNPC3 ROR2 RORA RP1L1 RPA2 RPH3AL RPL11 RPL19 RPL22 RPL27 RPL35 RPL39L RPP25 RPS6KA1 RPS6KA2 RPS6KL1 RPS7 RSPH9 RSPO3 RTBDN RTL6 RTN4RL1 RTN4RL2 RUFY4 RUNX1 RUNX3 RUVBL1 RXFP3 RXRB RYBP RYR2 S100A11 S100A2 S100A6 S100A9 S1PR1 S1PR4 SAC3D1 SACK1B SACK1F SALL2 SALL3 SALL4 SAMD10 SAMD12 SAMHD1 SARM1 SATB2 SAXO5 SAYSD1 SBK2 SCAND3 SCARA5 SCG2 SCGN SCIN SCN2B SCN9A SCRT1 SCT SCTR SCUBE1 SCUBE3 SDC4 SDK1 SDK2 SDR42E1 SDSL SEC14L5 SEC31B SEC61A1 SECTM1 SELENBP1 SELENOV SEMA4B SEMA6A SEMA6B SERINC2 SERP2 SERPINA4 SERPINB1 SERPINE3 SESTD1 SFMBT2 SFRP2 SFTPC SFXN3 SGIP1 SGPP2 SH2B2 SH2B3 SH3BP1 SH3BP4 SH3BP5 SH3PXD2A SH3PXD2B SH3RF3 SHANK1 SHANK2 SHANK3 SHBG SHC4 SHD SHISA2 SHISA6 SHISA9 SHPK SHROOM1 SIM1 SIPA1 SIPA1L3 SIX1 SIX2 SIX3 SIX6 SKI SKOR1 SLAMF1 SLC10A4 SLC11A1 SLC12A5 SLC16A4 SLC16A8 SLC17A6 SLC17A7 SLC17A9 SLC18A2 SLC19A3 SLC1A6 SLC22A11 SLC22A16 SLC22A3 SLC25A2 SLC25A42 SLC27A5 SLC29A3 SLC2A10 SLC2A14 SLC30A3 SLC32A1 SLC35D4 SLC35F3 SLC36A1 SLC37A1 SLC38A3 SLC39A2 SLC39A3 SLC40A1 SLC43A1 SLC43A2 SLC45A1 SLC45A3 SLC45A4 SLC46A1 SLC47A1 SLC49A3 SLC4A11 SLC51A SLC5A5 SLC5A8 SLC6A1 SLC6A11 SLC6A5 SLC7A10 SLC7A14 SLC7A4 SLC7A5 SLC8A1 SLC8A2 SLC9A3 SLCO4A1 SLCO4C1 SLF1 SLFN12L SLIT1 SLIT2 SLIT3 SLITRK3 SLX4 SMAD7 SMARCE1 SMG8 SMIM15 SMIM24 SMPD3 SND1 SNED1 SNF8 SNN SNRNP200 SNTG2 SNX2 SNX22 SNX29 SOAT2 SOBP SOCS1 SOCS2 SOCS3 SOD3 SOFU1 SORCS2 SORL1 SOWAHA SOWAHB SOX1 SOX10 SOX11 SOX12 SOX14 SOX17 SOX4 SP5 SP9 SPACA6 SPAG17 SPATA18 SPATA2L SPATA33 SPC25 SPEG SPHK2 SPIDR SPINK2 SPMIP4 SPMIP5 SPOCD1 SPON1 SPRED2 SPRY1 SPSB1 SPSB4 SPTB SPTBN4 SQOR SRCAP SRCIN1 SRD5A2 SRGAP1 SRRM2 SRRM3 SRRM4 SRSF12 SRSF7 SS18L1 SSBP2 SSC5D SSH2 SST SSTR1 SSTR3 ST18 ST3GAL4 ST6GALNAC6 ST8SIA2 STAB1 STAB2 STAC STAC2 STARD10 STAT4 STBD1 STC2 STEAP4 STK25 STK32B STK32C STK35 STMP1 STOML2 STUB1 STX1B STXBP3 STXBP5L SUFU SUGCT SULT4A1 SUMO3 SUN5 SUSD1 SUSD5 SV2C SYCE1L SYCP2 SYDE1 SYN3 SYNDIG1 SYNE3 SYNE4 SYNGR3 SYNJ2 SYPL2 SYT13 SYT7 SYTL1 TACR2 TACR3 TACSTD2 TADA2B TAF3 TAF4 TAF5 TAF6L TAFA1 TAFA2 TAFA5 TAGLN2 TAL1 TANGO6 TASP1 TBC1D1 TBC1D16 TBC1D2 TBC1D22A TBCD TBL2 TBR1 TBX15 TBX18 TBX2 TBX21 TBX4 TBXT TCEA2 TCERG1L TCF21 TCF25 TCF7L1 TCIRG1 TEAD1 TEAD3 TEC TEKT1 TEKT3 TEKTL1 TENM2 TENM4 TENT4A TENT5B TES TESPA1 TEX26 TEX30 TFAP2A TFAP2B TFAP2D TFAP2E TFCP2L1 TFPI2 TGFB1 TGFBR3 TGIF2 THBD THBS1 THOP1 THSD4 TIAM1 TIGD2 TIGD3 TIMP2 TINCR TK2 TLNRD1 TLR3 TLR5 TLX1 TLX2 TLX3 TM4SF5 TMC2 TMC8 TMCC2 TMCO4 TMCO5A TMED1 TMEM101 TMEM119 TMEM123 TMEM132B TMEM132D TMEM132E TMEM140 TMEM145 TMEM150B TMEM151B TMEM163 TMEM168 TMEM175 TMEM179 TMEM185B TMEM190 TMEM196 TMEM200B TMEM209 TMEM215 TMEM26 TMEM41A TMEM45B TMEM52 TMEM54 TMEM63A TMEM74B TMEM86B TMEM88 TMIE TMPRSS12 TMPRSS13 TMPRSS9 TMTC1 TMX1 TNFAIP2 TNFAIP3 TNFRSF10A TNFRSF10C TNFRSF10D TNFRSF11A TNFRSF19 TNFRSF1B TNK1 TNNC2 TNS1 TNXB TOMM20L TOP1 TOR3A TOX TP53AIP1 TP53I13 TPCN2 TRABD2A TRADD TRAIP TRAM2 TRANK1 TRAPPC12 TRAPPC9 TREM2 TRH TRIB1 TRIL TRIM15 TRIM25 TRIM26 TRIM44 TRIM58 TRIM59 TRIM65 TRIM67 TRIM71 TRIM72 TRIO TRIP10 TRIP6 TRMT10C TRNP1 TRPV2 TRRAP TSBP1 TSNARE1 TSNAXIP1 TSPAN10 TSPAN18 TSPYL5 TTBK1 TTC16 TTC22 TTC27 TTC38 TTLL11 TTLL3 TTLL6 TTLL8 TTLL9 TTPA TUBA1C TUBB1 TUBB2B TUBB6 TUBG2 TUBGCP2 TULP1 TWIST1 TWSG1 TXNRD1 TYRO3 UACA UBALD1 UBE2J1 UBE2N UBE2O UBE4A UBR3 UBR4 UBXN10 UCN UCP1 ULBP1 UNC13A UNC5CL UNC79 UNCX UNKL UPK1A UPK1B UPK2 URAD USH1G USP12 USP3 USP34 USP35 USP36 USP42 USP43 USP44 USP7 UTF1 UXS1 VAMP2 VAMP3 VAMP5 VANGL1 VANGL2 VASH1 VAV3 VAX1 VAX2 VDAC1 VEGFB VENTX VGF VIM VIPR1 VIPR2 VNN1 VPS36 VPS4A VPS9D1 VRTN VSNL1 VSX2 VTI1A VWA3B VWA5B2 VWCE VWF WDFY4 WDR20 WDR72 WDR82 WDR86 WDR88 WDR90 WFIKKN2 WNK1 WNK2 WNK4 WNT1 WNT10A WNT10B WNT3 WNT4 WNT5A WNT5B WNT7B WNT9A WTIP WWC2 XDH XIRP1 XKR4 XKR5 XKR6 XKR8 XPO4 XXYLT1 XYLT1 YES1 YJEFN3 YKT6 YTHDC2 YTHDF2 ZAR1 ZBTB17 ZBTB38 ZBTB45 ZBTB46 ZC3HAV1L ZCCHC10 ZDBF2 ZDHHC12 ZDHHC19 ZDHHC22 ZFP3 ZFP36L2 ZFP41 ZFP64 ZFP69 ZFPM1 ZFPM2 ZFR ZFR2 ZFYVE21 ZFYVE28 ZIC1 ZIC2 ZIC4 ZIC5 ZIK1 ZMYM1 ZNF106 ZNF14 ZNF154 ZNF177 ZNF217 ZNF236 ZNF251 ZNF264 ZNF300 ZNF34 ZNF343 ZNF354A ZNF354C ZNF385D ZNF396 ZNF416 ZNF454 ZNF469 ZNF471 ZNF487 ZNF490 ZNF497 ZNF518A ZNF518B ZNF530 ZNF536 ZNF540 ZNF544 ZNF549 ZNF551 ZNF560 ZNF563 ZNF575 ZNF578 ZNF599 ZNF607 ZNF608 ZNF629 ZNF653 ZNF668 ZNF687 ZNF689 ZNF70 ZNF710 ZNF773 ZNF777 ZNF783 ZNF814 ZNF827 ZNF835 ZNF843 ZNF862 ZNF875 ZNF878 ZNHIT2 ZNRF4 ZSCAN21 ZSCAN29 ZSWIM4 ZYG11A

Column: Table_3.XLSX-Cerebellum_Age_sign-UCSC_REFGENE_NAME
Genes (431): A4GNT AARS2 ABHD15 ABHD16A ABTB2 ACTG2 ADGRD1 ADRA1B ADRA2A ADRA2C ADRB1 ALOX12B AMZ1 ANGPTL6 ANKRD33B ANKS1A ANXA2R APOC3 AQP5 ARID3A ARID5A ARPC1B ATOX1 ATP6V1G1 B3GAT2 B3GNT6 BARD1 BHLHE40 BIRC6 BMI1 BNC1 BRD3 BRK1 BSX BTN1A1 C10orf88 C18orf32 C2CD5 C2orf68 C9orf40 CACNA2D4 CAMTA1 CARMIL1 CARMIL2 CASC3 CBX4 CCDC15 CCDC57 CCDC71 CCDC88C CCL28 CCND1 CCND2 CD300LB CD8A CDC23 CDC45 CDIP1 CEBPD CENPF CFAP95 CHD5 CHRNE CHST10 CIAO3 CILP2 CLIC6 CLSTN2 CNIH3 COL27A1 COL5A1 COQ4 CORIN CPA2 CPEB1 CPQ CR1L CRCT1 CRYBG2 CTSF CTSS DCLK3 DCTPP1 DDX1 DES DGKI DIP2C DLEU7 DLG5 DLX2 DNAAF3 DNAAF5 DNAJC11 DNAJC15 DOC2A DOC2B DUS1L DUSP26 DUSP4 E2F3 EBF3 EBF4 ECHDC2 EFCAB11 EGLN3 EIF1AD EIF3M ELOVL2 EMX1 ENO1 ENTREP2 ERICH1 ESCO1 EVI5 EXD2 EXOC3L4 F11 FAM241A FAM3D FANCG FBLN5 FBXL14 FEM1C FGF6 FLG FOXN2 FOXO1 FRMD6 FRMD8 FTH1 FZD9 GADD45A GALNS GALNT18 GAS2L3 GATA4 GDF10 GDNF GFRA3 GGACT GHR GLIPR1L2 GLO1 GMDS GOLT1A GPAM GPR19 GPR25 GPR37 GRM4 GRWD1 H3C10 H3C6 HAND1 HDAC4 HECA HEMK1 HLA-DMA HOOK1 HOXA4 HOXA9 HOXC10 HOXC11 HOXC13 HOXC8 HOXD9 HPX HS3ST3B1 HSPA2 HSPB1 IDNK IGF1R IMPACT IRS1 IRS2 IRX1 IRX5 ITPRIP IVL JMJD6 KANK2 KAZALD1 KCNJ2 KCNS3 KDM3B KIAA1549L KIF21B KIF26B KLF14 KLF15 KLF5 KLHL26 KLHL31 KLHL33 KLHL35 LAPTM4B LIMD1 LMO7 LOX LTBP2 LUZP2 LVRN LYG2 MACROD1 MAP9 MED21 MFAP4 MICB MKLN1 MKX MLEC MLLT1 MLNR MLYCD MMP28 MMP9 MOCOS MPO MRPS22 MYH10 MYL3 MYO5B NADK NANOS3 NDUFAF6 NEFH NEURL3 NEUROG2 NHLRC1 NINL NKAPL NKPD1 NKX2-4 NKX6-1 NLRP6 NPHP4 NPY1R NPY5R NRARP NUP42 OAS3 OLFM2 OPTC OSBPL6 OTP OVOL1 P2RX3 PACS1 PAF1 PANK1 PAQR9 PAX5 PBX4 PCCB PDCD2L PDE4DIP PDX1 PDZRN3 PENK PHYKPL PIK3CD PIPOX PITRM1 PITX1 PIWIL3 PKNOX2 PLEKHA6 PLK2 PLXND1 PMPCB PNPLA5 POLE4 POLQ PPP1R3B PPRC1 PPY PRDM13 PRDM2 PRKAR2B PRR15L PRRT1 PRSS12 PRSS16 PRSS41 PSD2 PTGER4 PTH1R PTP4A1 PTPN7 PTPRR QTGAL RAB11FIP2 RAB1B RAI1 RANBP17 RASGRF2 RASL10B RASSF2 RASSF4 RAVER2 RBM33 RBM45 RCSD1 RHBDD3 RHPN2 RNF149 RNF207 RNF32 RPA2 RPP25 RPRM RXFP3 RXRA SAXO5 SAYSD1 SCFD2 SDC3 SDK1 SELENOV SEMA4C SEMA4F SENP1 SFRP4 SGK2 SHROOM1 SIX5 SKIC2 SLC10A2 SLC16A5 SLC44A4 SLC47A1 SLC4A9 SLC7A1 SLC8B1 SLFN12L SLX4IP SMIM3 SNN SNRPA SNX33 SOBP SOCS2 SORCS2 SOST SOWAHA SOX12 SOX9 SPATA18 SPC25 SRC SRSF12 SRSF7 STAC STAT5A STMP1 STX7 SUB1 SUSD1 SYPL2 TADA2B TAF5 TAMALIN TBR1 TBX21 TCFL5 TDRD9 TEC TEKTL1 TGIF2 THSD7A TLX2 TMEM101 TMEM168 TMEM184B TMEM185B TMEM242 TMEM45A TNFAIP3 TNRC18 TNXB TRAM2 TRIL TRIM31 TRIM44 TRIM46 TRIM47 TRIM59 TRIM66 TRIM67 TRMT10C TROAP TSPYL5 TUBG2 TUBGCP3 TWIST1 TXNRD1 UACA UBE2Z UBE3A UBE3D UBQLN4 UBR4 UNC13A UNC13D UNC5A UPB1 URAD USP12 USP35 UST UTRN VAX1 VIM VPS52 VWA3B WNT1 WNT4 XXYLT1 YJU2B ZBTB38 ZDHHC18 ZFR2 ZNF320 ZNF358 ZNF396 ZNF491 ZNF513 ZNF518B ZNF578 ZNF691 ZYG11A

Column: Table_1.XLSX-Frontal_Sex_sign-UCSC_REFGENE_NAME
Caption: sDMPs in ERC, and 2,322 sDMPs in CRB (Figures 1A–D, Supplementary Figure 2, and **Supplementary File 1**)  Significant sDMPs in the four brain regions. The tables report the lists of sDMPs for each brain region (FC, TC, ERC, and CRB). Probes resulting from the analysis of cross-region and region-specific sDMPs are indicated by a cross, together with the probes that are in common with aDMPs or AD-DMPs found in the same region  Click here for additional data file
Genes (1494): A1BG AACS ABCA7 ABCB1 ABCG2 ABHD3 ABTB2 ACADS ACAP3 ACAT1 ACE ACTA1 ACTL6B ACTL9 ACTN2 ACTR1A ADAM19 ADAMTS10 ADAMTS18 ADAMTS8 ADAMTS9 ADAMTSL5 ADAP1 ADARB2 ADAT1 ADCK2 ADCY8 ADCY9 ADGRA1 ADGRD1 ADGRD2 ADGRG7 ADM ADRA2A ADSS1 AFG3L2 AHCYL1 AHDC1 AJUBA AK7 ALK ALKBH3 ALKBH5 ALOX5 ALS2CL AMDHD1 ANAPC1 ANGPT4 ANGPTL6 ANK1 ANKDD1A ANKRD11 ANKRD24 ANKRD52 ANP32A ANP32B ANP32D ANXA5 AP3B1 AP3B2 AP5Z1 APCDD1L APOA1 APPBP2 ARAP2 ARF5 ARHGAP10 ARHGAP12 ARHGAP18 ARHGAP24 ARHGAP29 ARHGAP31 ARHGDIA ARHGDIG ARHGEF12 ARHGEF16 ARID3B ARIH1 ARMC9 ARMH1 ARPC1B ASAP1 ASB1 ASCL2 ASXL2 ATAD2 ATAD3B ATCAY ATG16L2 ATG5 ATOH1 ATP2C2 ATP6V1F ATP8B1 ATP8B3 ATRNL1 AXIN2 B3GALNT2 B3GALT4 B3GNT6 B3GNT9 B4GALNT1 B4GALNT4 B4GALT1 B4GALT2 BAG2 BAHCC1 BAIAP3 BAMBI BATF3 BCL2L10 BDNF BEST2 BFSP2 BGLAP BHLHA9 BICDL2 BLVRA BMP7 BMPR2 BNC2 BOC BOLA1 BRCA2 BRD3 BRINP2 BRSK1 BTAF1 BTG2 BTNL9 C10orf88 C14orf180 C17orf75 C1QL3 C1orf35 C1orf74 C2CD2L C2CD4A C3 C3orf52 C6orf47 C8orf33 CA3 CA8 CACHD1 CACNA1E CACNB3 CACNG8 CALCB CALHM3 CAMKMT CAMTA1 CAND1 CAP2 CARMIL2 CARNMT1 CASKIN2 CAV1 CAVIN1 CBX7 CC2D1B CCDC14 CCDC198 CCDC85A CCDC85B CCDC85C CCDC9 CCK CCKBR CCND2 CCNF CCNO CCNP CD274 CD9 CDAN1 CDC42EP5 CDH15 CDH20 CDH22 CDH3 CDH8 CDK5R2 CDO1 CDYL CEACAM6 CEBPB CENPV CEP112 CEP20 CERS4 CERS6 CFAP299 CFAP73 CFD CGAS CH25H CHD7 CHGA CHMP6 CHMP7 CHRNA4 CHST12 CHST3 CHSY1 CILP2 CKAP4 CLDN23 CLEC11A CLK4 CLN8 CLPSL1 CLPTM1 CLPTM1L CLVS2 CMPK2 CMYA5 CNIH1 CNNM4 CNOT11 COBL COL14A1 COL22A1 COL5A2 COL7A1 COL9A3 COMMD3 CORO1A CORO2B COX16 COX5B COX6A2 COX6B2 COX7C COXFA4L2 CPEB3 CPLANE1 CPLANE2 CPLX1 CPN1 CPNE5 CPNE9 CPSF1 CPXM2 CRACR2B CRAMP1 CREB3L1 CREBL2 CRIM1 CRIP3 CSMD1 CSMD2 CST6 CTAGE1 CTNNA1 CTTNBP2NL CTU1 CUEDC1 CUL1 CUX2 CXADR CXCR4 CXXC4 CXXC5 CYB5R3 CYP1A1 CYP1B1 CYP2U1 CYSTM1 CYTH3 CYTL1 D2HGDH DAB2 DCBLD2 DCUN1D1 DDAH2 DDX21 DDX43 DDX55 DECR2 DEFB125 DEFB127 DEFB128 DENND2C DENND3 DESI2 DGCR2 DGCR6L DGKI DHRS3 DHRS7C DIO3 DIP2C DIS3L2 DISP2 DLAT DLG5 DLGAP2 DLGAP3 DLK1 DNAAF3 DNAH1 DNAH10 DNAH11 DNAJC10 DNER DNLZ DORIP1 DPF3 DPP10 DPP4 DPP7 DPPA2 DPPA5 DPYSL5 DRC1 DSCAML1 DTD1 DUSP26 DVL1 DVL3 DYNC1H1 DYNLT1 DZIP1L EBF1 EBF3 EBF4 EBPL EDEM3 EFCAB12 EFNA3 EFNA5 EGFL8 EGR2 EHBP1L1 EIF4EBP1 EIF4G3 ELANE ELFN2 ELL ELOVL2 ELOVL3 ELP6 EMID1 EMILIN3 EMX1 EN1 ENTPD3 EPHA2 EPHX1 EPS15L1 ERC2 ERCC5 ERGIC1 ERICH1 ERN1 ESCO2 ESPN ESYT3 ETV6 EXD2 EXD3 EXOC4 EXPH5 F11R F12 F2R F3 FABP5 FAHD2A FAM131A FAM13A FAM162B FAM168A FAM169A FAM228A FAM234A FAM241B FAM24B FAM32A FAM78A FANCE FBLN5 FBRSL1 FBXL15 FBXL16 FBXL18 FBXL19 FBXO30 FBXW9 FCHSD2 FCRL4 FCSK FEV FEZF2 FFAR4 FGF10 FGF11 FGF12 FGF17 FGFBP3 FHL3 FIBCD1 FJX1 FLT4 FMN1 FOXB1 FOXH1 FOXK1 FOXN3 FOXO1 FOXP1 FRMD4A FRMD8 FSTL4 G0S2 GAB4 GABBR2 GADD45A GADD45B GALNT11 GALNT2 GALNT3 GALNT9 GALR1 GAPDH GASK1A GATA4 GATAD2A GBE1 GBGT1 GDAP1L1 GDF6 GFM1 GFRA1 GHR GIMAP1 GIN1 GIPC2 GJA3 GJD3 GK5 GLB1L GLB1L3 GLCCI1 GLI4 GLIS3 GLMP GLP1R GLS2 GLT1D1 GLYAT GMDS GMEB2 GML GNG7 GNMT GOLGA3 GOLGA5 GOLGA7B GOLIM4 GORASP2 GPATCH3 GPBP1L1 GPR153 GPR25 GPR4 GPR61 GPR62 GPR78 GPRC5A GPRIN1 GPRIN2 GPX6 GPX7 GREB1L GRID2IP GRIK3 GRIK4 GRIN2C GRM3 GSG1L GSTP1 GTF3A GTF3C3 GUCY1A2 GUCY1B1 GUCY2D H1-0 H1-3 H1-5 H2AC4 H2BC12 H3C10 H3C6 H4C6 HAND1 HAPLN2 HAPLN4 HCN2 HDAC1 HDAC2 HECTD1 HECTD3 HES1 HEXB HHEX HHIPL1 HIBADH HIP1R HJURP HK2 HLA-DPB1 HLA-DQB2 HLA-G HMGN1 HOXA13 HOXA4 HOXA5 HOXA6 HOXA7 HOXA9 HOXB4 HOXB7 HOXC11 HOXC9 HOXD10 HOXD8 HOXD9 HPCA HPCAL4 HPDL HPS6 HRC HRH3 HS3ST4 HS6ST1 HS6ST3 HSD11B2 HSPA13 HSPA1B HSPA2 HSPA4L HTRA3 HTT HUNK IARS2 ICAM1 ICE1 ID2 IFIH1 IFT140 IFT38 IGF1R IGFBP5 IGSF8 IHH IKZF1 IL20RB ILDR2 INA INPP5A INTS1 INTU IPO9 IPPK IRF2BPL IRF8 IRS1 IRS2 IRX1 IRX4 IRX5 ISL2 ITPKB JAG1 JCAD JMY JPH1 KASH5 KATNBL1 KAZALD1 KBTBD12 KCNA1 KCNA3 KCNIP4 KCNK3 KCNK4 KCNMB4 KCNN3 KCNQ1 KCNS1 KCNT1 KCTD5 KCTD6 KDM4B KDM5B KIDINS220 KIF12 KIF16B KIF19 KIF3B KIF7 KIFC1 KLF1 KLF13 KLF14 KLF4 KLHDC4 KLHDC8B KLHL25 KLHL29 KLHL31 KLHL35 KLHL36 KLHL40 KLRG2 KMT2C KMT5A KPNA2 KPTN KRABD3 KRT3 LAMP3 LANCL2 LASP1 LATS2 LAYN LBX2 LCE1F LCE3E LDAH LDB1 LDLR LDLRAP1 LELP1 LEMD2 LGALS13 LGI1 LGI2 LGI4 LGR6 LHX1 LHX2 LHX5 LHX8 LIMD1 LIME1 LIN9 LLGL1 LMBR1L LMF1 LMNB1 LMNTD2 LMTK3 LMX1B LONRF1 LOX LOXL3 LRATD2 LRFN3 LRP1 LRRK1 LRRN1 LTN1 LTO1 MALSU1 MAML2 MAML3 MAN2B1 MANF MAP2K1 MAP3K1 MAP3K6 MAPK1IP1L MARK1 MARS2 MAST1 MBLAC1 MCCC1 MCM2 MCM6 MCRS1 MDC1 MEAK7 MECOM MED21 MEGF11 MEGF6 MEOX2 METRN METTL24 MEX3A MFAP1 MFSD2B MGAT5B MGMT MICALL2 MIDEAS MIDN MIER2 MIIP MINAR1 MINDY3 MIS18BP1 MKRN2 MLEC MLNR MMAA MMEL1 MMP11 MMP15 MMP23B MMP9 MMRN2 MNS1 MOB1B MOCOS MOGAT3 MOS MPPE1 MPV17 MRC2 MREG MRM3 MRPS14 MRPS22 MSANTD4 MSC MSH4 MSRB2 MT1F MT2A MTARC2 MTCL3 MTF1 MTLN MTMR10 MTMR12 MUC12 MUCL3 MVB12A MX2 MYC MYD88 MYF5 MYF6 MYH9 MYL6B MYO10 MYO16 MYOM2 MYPOP N4BP1 NAA15 NAA30 NACC2 NADK NAGLU NALCN NAPA NAT16 NAV2 NBEAL1 NCR3LG1 NDNF NDUFA11 NEDD9 NEFL NEIL1 NEK7 NES NET1 NETO1 NETO2 NEURL1 NEUROD4 NGFR NHLRC1 NHSL1 NIFK NINJ2 NKAIN3 NKAPL NKD2 NKX2-3 NKX6-3 NLRC5 NLRP14 NLRP2 NLRP6 NMRAL1 NMRK2 NMU NOL4 NOL4L NOPCHAP1 NOS3 NOTCH4 NOTO NOX4 NPB NPDC1 NPHP4 NPHS1 NPLOC4 NPPB NPTX1 NR2E1 NR5A1 NRXN3 NTAN1 NTF4 NTMT2 NTN1 NTN3 NTN4 NTNG2 NTPCR NTSR1 NUDT3 NUP43 NWD2 NXN NYNRIN OAF OAZ2 OBSL1 OGFRL1 ONECUT2 ONECUT3 OPCML OPLAH OR10A4 OR10J5 OR14J1 OR1B1 OR1J4 OR1L3 OR1N1 OR51I1 OR51L1 OR51Q1 OR52I2 OR52K2 OR52N1 OR52N2 OR56A5 OR56B1 OR56B4 OR6N2 ORAI3 ORC2 OSBP2 OSBPL10 OSBPL6 OTOP3 OTP OTX1 OXCT1 OXTR PACSIN1 PALD1 PANK4 PAPPA PARP14 PARVA PATL1 PAWR PAX5 PAX9 PBK PBX4 PCDH12 PCDH17 PCDHB11 PCDHB13 PCDHB15 PCDHB16 PCDHB3 PCDHB4 PCDHB5 PCDHB6 PCDHB7 PCGF5 PCP2 PCSK2 PCYT1A PDE12 PDE1C PDE4C PDE7B PDZD8 PDZRN3 PEAK3 PEF1 PER1 PER3 PERP PFKFB4 PFKP PFN3 PGAP1 PGAP3 PGGHG PGLYRP2 PGM5 PHACTR1 PHAF1 PHF23 PHIP PHKG2 PHLDA1 PHLDA2 PHYHIPL PI4K2B PIGM PIH1D1 PIK3C2G PIK3CD PIMREG PINK1 PIP5K1C PITPNM2 PIWIL1 PKDREJ PKN2 PLAC8L1 PLAC9 PLCD3 PLCD4 PLCXD3 PLEKHA1 PLEKHA2 PLEKHA7 PLEKHG1 PLEKHH3 PLEKHM2 PLEKHM3 PLEKHO2 PLOD1 PLSCR3 PLXNA1 PLXNB2 PLXND1 PNMA2 PNN PNPLA3 PNRC1 POFUT3 POGLUT3 POLE2 POLR1E POLR2D POLR3A POU4F3 PPA1 PPIF PPM1K PPP1R13B PPP1R3B PPP1R9B PPP2R1A PPP2R2C PPP2R5B PPP5C PPRC1 PPTC7 PRDM14 PRDM2 PRDM5 PRDM8 PRDM9 PRIM2 PRKAA2 PRKCE PRKCG PRKRIP1 PRMT2IP PROCA1 PROCR PRPH PRPSAP1 PRR15 PRR23A PRR23B PRRG4 PRRT4 PRSS16 PRSS22 PRSS23 PRSS54 PRTN3 PSMA5 PSMC1 PSMD7 PTBP2 PTCHD3 PTGER1 PTGIS PTMS PTP4A1 PTPN11 PTPN14 PWP1 PXDNL PYCR2 PYGO1 PYGO2 QPRT QSER1 R3HCC1L RAB12 RAB1B RAB20 RAB27B RAB31 RAB32 RAB33B RAB3B RAB40B RAB5B RABGAP1 RAD23A RAD51AP2 RAET1L RAI1 RALA RALB RANGAP1 RAPGEF2 RAPGEF4 RASGEF1C RASGRF2 RASGRP3 RASIP1 RASL11B RASSF3 RB1 RBFOX3 RBM46 RBPJL RCBTB1 RCL1 RCN1 RELB REM1 RESP18 REV3L RFX1 RGS17 RGS20 RHEB RHOV RHPN2 RING1 RIPK1 RIPOR1 RIPOR2 RMI2 RMND5B RNASEH1 RNASEH2C RNF144A RNF146 RNF150 RNF207 RNF215 RNF220 RNPEPL1 RPL10A RPL11 RPL35 RPP21 RPP25 RPRD2 RPRML RPS23 RPS3A RRAGA RSAD2 RSPH9 RSPO3 RTKN2 RTL6 RUVBL1 RWDD2B RXFP3 RXRA RYR2 S100A2 SAC3D1 SACK1B SACK1D SACK1H SAFB2 SALL2 SAMD1 SAMD11 SCAF11 SCGB3A1 SCHIP1 SCN8A SCN9A SCRT1 SCRT2 SCUBE1 SDHAF1 SEC31B SEMA3E SEMA4C SEMA5B SERPINB9 SERTAD2 SERTM1 SETD1B SETD7 SEZ6L SFMBT2 SFRP2 SFSWAP SFXN5 SGMS2 SGPL1 SH2B3 SH2D4A SH3BP2 SH3GL1 SH3PXD2A SH3RF2 SHANK2 SHANK3 SHCBP1L SHF SHISA7 SHISA9 SHQ1 SHROOM3 SIM1 SIPA1 SIX3 SIX4 SKI SKIDA1 SKOR1 SLC12A8 SLC16A1 SLC16A10 SLC16A12 SLC17A7 SLC17A9 SLC1A2 SLC22A4 SLC22A8 SLC24A1 SLC25A1 SLC25A12 SLC25A18 SLC25A20 SLC25A22 SLC25A42 SLC27A1 SLC2A10 SLC2A12 SLC2A4 SLC2A4RG SLC33A1 SLC35D3 SLC35F1 SLC38A2 SLC38A3 SLC39A2 SLC5A1 SLC5A2 SLC5A8 SLC60A1 SLC6A18 SLC6A3 SLC71A1 SLC7A2 SLC8A2 SLC9A1 SLC9A2 SLC9D1 SLFN13 SLIT1 SLMAP SMAD3 SMAD7 SMCP SMIM24 SMPD3 SNAPC4 SNORC SNRPF SNTB2 SNX29 SNX9 SOCS2 SOCS6 SOD3 SORCS2 SORL1 SOSTDC1 SOWAHB SOX1 SP6 SPAG7 SPATA2L SPIB SPINK2 SPMAP1 SPNS2 SPOCK1 SPR SPRED2 SPRR1B SPRR2A SPRR2D SPRR2G SPRR4 SRP68 SRP72 SRPK1 SRRM4 SRSF7 SS18L1 SSC5D SSTR1 SSTR2 ST18 ST6GALNAC6 ST8SIA5 STARD4 STARD7 STAT5A STAT6 STK11 STK17B STK32B STK32C STK33 STK35 STK39 STMN3 STX11 STX6 SUMO3 SUSD1 SUSD3 SUSD5 SWSAP1 SYCP1 SYDE2 SYNGAP1 SYNGR2 SYNGR3 SYNPO SYT10 SYT12 SYT2 SYT5 SYTL2 TACR3 TAF4 TAF7 TAGLN2 TAMALIN TANGO6 TAT TATDN2 TBC1D1 TBC1D10A TBC1D10B TBC1D12 TBC1D16 TBC1D22A TBC1D24 TBC1D8 TBCD TBX15 TBX2 TCF15 TDRD12 TDRD5 TEAD1 TEC TEDC1 TEKT3 TEKTL1 TENM2 TENM4 TENT5B TES TEX12 TEX2 TEX30 TFAP2C TGFB1 TGFBI TGFBR3 TGOLN2 THBD TICAM1 TIMCC TIMP2 TINAGL1 TJP2 TK1 TLCD3A TLX1 TLX2 TLX3 TM4SF5 TMCC2 TMED1 TMEM132E TMEM151A TMEM154 TMEM158 TMEM160 TMEM196 TMEM243 TMEM245 TMEM252 TMEM260 TMEM50B TMEM52 TMEM88 TMTC1 TMX1 TNC TNFRSF13C TNFSF9 TNK1 TNNC1 TNNI3 TOM1L1 TONSL TOR3A TOX TP53BP1 TPGS1 TPRKB TRAF2 TRAF4 TRAIP TRAM2 TREH TRERF1 TRIL TRIM11 TRIM25 TRIM40 TRIM44 TRIM67 TRIO TRIOBP TRIP10 TRPC3 TRPM4 TRPV6 TRRAP TSKS TSKU TSPAN11 TSPAN2 TSPAN31 TTBK1 TTC38 TTC9B TTLL13 TTLL6 TTYH3 TUBGCP2 TUG1 TWIST1 TXLNA TXN TXNDC11 TYW2 UBALD1 UBB UBD UBE2Q1 UBQLN3 UBR5 UCK2 UCN UGDH UGGT2 UIMC1 UNC45A UNC5A UNK UNKL UQCC4 UQCRB USP29 UST UTF1 UTP25 UVSSA VAC14 VAT1L VENTX VIPR1 VIPR2 VOPP1 VPS18 VPS37B VPS37C VSTM2B VSX1 VSX2 VWA3B VWF WBP1 WDFY2 WDR27 WDR37 WDR5B WDR82 WDTC1 WNK4 WNT10A WNT9B WRAP73 WWC2 XKR4 XPO1 XXYLT1 XYLT1 YARS2 YOD1 YPEL1 YTHDF2 ZACN ZBTB46 ZBTB47 ZC3H12A ZC3H12D ZC3H7B ZC3HAV1L ZDBF2 ZDHHC1 ZDHHC12 ZDHHC18 ZDHHC2 ZFAND3 ZFP36 ZFP36L1 ZFTRAF1 ZFYVE28 ZIC1 ZIC2 ZMIZ1 ZMYM1 ZMYND19 ZNF101 ZNF143 ZNF148 ZNF20 ZNF212 ZNF283 ZNF300 ZNF318 ZNF333 ZNF335 ZNF34 ZNF396 ZNF442 ZNF444 ZNF491 ZNF526 ZNF57 ZNF580 ZNF606 ZNF614 ZNF69 ZNF697 ZNF704 ZNF709 ZNF76 ZNF774 ZNF827 ZNF83 ZNRF1 ZNRF2 ZNRF3 ZSCAN16 ZSCAN22 ZSCAN23 ZSCAN9
